Paper: PMC9164575 (part 1 of 7)
Gene lists read by software from the paper's tables and supplementary files (Rummagene). Names were converted to human gene symbols, whatever the organism studied; row order is not kept.

Column: 13045_2022_1291_MOESM13_ESM.xlsx-Table_S1D-gene
Caption: the gender, age at diagnosis, tumor grade, survival, etc., were summarized in Additional file **13**  Additional file 13. Table S1: Clinicopathologic information and multi-omics data in UC cohort. Related to Figure 1, Additional file 1: Fig. S1. A. Clinical data of UC samples. B. The sheet contains information of mutations identified by WES in the 116 UC. C. Average sequencing depth on target. D. Significantly mutated genes identified by MutSig. E. Genome signature analysis. F. RNA clean reads. G. Genes identified at protein level (unique peptide ≥2). H. RNA-protein pairs. I. Phosphosites identified in UC samples. J. HEK293T used for QC
Genes (59): KDM6A, TMEM40, MYOF, RB1, TCHH, B2M, OR7G3, CAPN9, FOLR3, SULT6B1, KIAA0040, NNT, UGT1A9, BTN1A1, ENPEP, SLC29A3, TP53, RARG, MAG, CYP2E1, ITPA, REG3A, TLCD5, GFM1, NAT8, MSMP, ASPM, GPS2, PIGO, HAVCR1, ACP4, FAM199X, SKA3, ZNF69, KCNN2, ADAMTS6, KRTAP12-2, FNDC3A, TSC1, OR2L13, SEMA4C, ELF3, IL11RA, ARID1A, GTF3C3, PSG2, WFDC11, AMPD1, SPAG8, ARK2N, APOL4, LRP2, RNF17, AP3S1, IFI27, CD3G, PIK3CA, OR5B17, POLR1C

Column: 13045_2022_1291_MOESM16_ESM.xlsx-Table_S4A-Up-regulated_proteins_in_MIBCs
Caption: in the 5p gain group, compared with the WT group (Fig. 4F; Additional file **16**)  Additional file 16. Table S4: Differentially expressed proteins between MIBCs and NMIBCs. Related to Figure 4, Additional file 4: Fig. S4. A. Lists of differentially expressed proteins in MIBCs and NMIBCs. B. Lists of differentially expressed proteins in chromosome 5p gain compared with WT. C. The list of 9 significant positive cis-effects on chromosome 5p
Genes (621): PKN1, COL1A1, DTX3L, SPECC1L, THBS2, UAP1L1, CTBS, OAS2, PALLD, RAB27A, NCAPH, RGS10, ANXA1, EMILIN1, NIBAN1, BCL3, EIF2AK2, FHOD1, ACOT9, CLEC11A, TCP11L1, PGM5, ITGA7, SH3BGRL3, C8B, PICALM, S100A7, ARHGAP45, ICAM3, G6PD, CAVIN3, ADAMTS4, ACP5, F13A1, MYL6, CFB, LRRC8C, MPP1, EFEMP1, PC, CMA1, LRG1, DOK3, MTHFD2, CILP, THEMIS2, RNF213, C9, LGALS1, DSG3, MYL9, ACTN1, MRC1, PRIM1, MMP12, PAPSS2, IL18, CPVL, RENBP, CEP41, UBE2J1, DPT, GET3, LYZ, NFATC2, ASNS, ATP8B1, C8A, RTKN, KIFAP3, C6, IFIT1, ANXA5, CD163, DOK2, SFN, ITGB5, SORBS1, C1QB, HPCAL1, ACTBL2, CELF2, TBXAS1, NCAPG, RAB31, ME1, CAND2, UBE2L6, PRG2, MYO9B, KANK2, MMP9, DPYSL2, RANBP1, NFIC, TBC1D2B, EPB41L3, PSIP1, SYNE1, CSRP1, DOCK10, TAP2, TMEM65, FLNA, CACNA2D1, MAP1B, S100A10, ANGPTL2, MKI67, ARHGAP30, TIMP3, P3H3, RTN4, CAVIN1, CRLF3, VSNL1, PLS1, LGALS4, MAP1A, APCS, SCYL1, CHI3L1, OLFM4, NCF1, TYMP, PLOD2, LCP2, DYSF, FABP4, SERPINC1, GLIPR2, SQOR, MNDA, FKBP10, SLC1A4, HIP1, POGLUT3, CHST14, TMEM263, GLUL, LBP, PSMB9, ISG20, HP, STAB1, P4HA2, SAMD9, FKBP7, BCAT1, ASPN, VCAN, ARHGDIB, PIP4K2A, HTRA3, IFI35, IFIT3, LAMB1, LTBP2, EGFR, ARL2, PPM1F, TACC3, CYBB, PYCR2, GNB4, ITGA5, MAP3K20, ERLEC1, COL21A1, ARRB2, TDRD7, NCF2, EPB41L2, NCK1, FKBP15, RCN3, ALDH1A3, PRELP, WARS1, PECAM1, TRIM47, CLEC3B, CTHRC1, LTBP1, DES, THY1, PDLIM5, DMD, PLTP, FILIP1L, LRP1, IFI30, CNN2, PTBP2, COL5A2, ISLR, PLS3, HTRA1, SH3PXD2B, ACAP1, LTF, HSPB7, PCOLCE, COMP, EFEMP2, DOCK2, PARVA, PPP1R18, NRP1, IGF2BP3, MSH6, HK3, PTGIS, AZGP1, SIPA1, FBLN5, PYCR1, CIP2A, TOM1, NNMT, MZB1, DOCK11, ACTB, PRIM2, IMPDH1, ITGAL, SFRP4, PLEK, FERMT3, UCHL1, WDFY4, NAMPT, IKBIP, IFI16, CAV1, ZNRD2, C11orf68, COTL1, EPHA2, UPP1, CALU, FN1, BAG2, ABI3, ADPRH, SOD3, CDH5, COLGALT1, CD14, EMILIN2, SYNE3, PDXP, SULF1, TRIP13, CFH, AEBP1, S100A9, ICAM1, FHL1, MYH9, APBB1IP, SARM1, SERPINF1, FBLN2, VRK1, RANBP6, SEC23A, AOC3, MMP14, MXRA7, FAP, ALB, PPFIBP1, PLCB2, CPXM1, EHD2, MMP11, SNTB2, NCKAP1L, MYH11, FMOD, PDLIM3, PLAU, PLEKHF1, FSCN1, THBS1, C1QC, TMEM43, TP53I3, TLN1, BAIAP2, AGT, COL5A1, CLIP2, TRIO, ILK, ELANE, ARHGEF1, SERPINA3, PARP14, DNAJB4, MXRA5, PTMA, TAP1, P3H4, MEST, SLMAP, DHX36, MYLK, ITIH4, ECM1, IL4I1, ANXA6, IL16, ELMO1, IFIT2, STXBP1, DCN, TGFB1I1, SORBS2, EVL, CALR, SMTN, NELFCD, GPX8, MFAP2, PTPRE, DENND2B, STING1, PODN, VASN, COL14A1, SRPRB, TLN2, ITPR2, SERPINB6, COL6A3, RASAL3, POLR1G, CLIC4, POSTN, TPM2, DNAJC1, TRIM3, MANF, CSRP2, MCAM, CD109, TFRC, GBP1, FMNL1, PTPRC, APOH, ATAD2, TIMP1, GMFG, BIN1, ELN, IFT25, DPYD, CHMP4A, FNDC3B, FBLN1, SRPX2, AHCYL1, P3H1, GBP5, TNS2, CD55, NXN, MRPS18A, LCP1, AIF1, PLOD1, NCAPD2, ITGA1, SPON1, LUM, CTSL, POGLUT2, RSU1, KNG1, KLKB1, MRC2, RARRES2, IRAG1, SCRN1, VCL, WAS, TRIM22, SORBS3, REPIN1, HAUS5, A1BG, GPC6, TPM1, PTPN12, C1R, RBPJ, CD74, SEC11C, SLC3A2, SELENOM, AHSG, AFAP1, MCM5, CFL2, HYCC1, SH3KBP1, MYO1F, SDSL, PLXDC2, CTSG, SLC27A2, SERPINH1, PDIA5, L3HYPDH, ASPSCR1, COL6A1, PDLIM2, ACSL4, RECQL, CNN1, RFTN1, COL1A2, BGN, ARAP1, TAGLN, CRYAB, FES, CAP2, MYADM, PHLDB1, SOD2, ORM2, GIMAP1, HSPB6, CPPED1, F2, SAMD9L, MFAP4, SERPINB9, HELZ2, GOLIM4, PARVG, TPM4, PXDN, KRT1, OGN, ITGB2, RRM2, ARHGAP4, PRKG1, SERPINB1, CPT1A, FERMT2, TBC1D13, KCNAB2, NEXN, ENTPD1, IGFALS, JPT1, FTL, PLCG2, RNF25, WDR75, KLC3, ACP2, RAB23, COL8A1, KCTD12, NPL, AMBP, CDKN2A, HSPA13, SYNM, ABI3BP, IGLL5, TPP1, HPX, GPX3, C1S, ERC1, LIMK2, STAT1, LCN2, LMCD1, MYH10, VIM, CD44, OLFML1, ITPR1, LPP, TNS1, GGT5, S100A8, S100A12, MDC1, MICAL2, IFITM1, OGFR, SAAL1, SETD7, SERPINA7, SPECC1, ITIH2, IFIH1, APOA1, MYO1B, GIMAP4, SRP19, SERPING1, TGFBI, NFKB2, CDC27, CD38, COL15A1, FKBP5, CPZ, HCK, RRAS, CFI, CDK6, LAP3, RBP1, MMP10, PRKAR2B, ACAD9, COL12A1, BIN2, PRTN3, CRTAP, ANLN, FMNL2, CES1, TGM2, CD81, DPYSL3, MACF1, CFD, MAOB, DUSP3, SBDS, COL6A2, MMP8, CCDC80, ORM1, TBC1D10C, SERPINA1, COMMD7, IL1RAP, MYO5A, NAAA, TK1, ACE, KPNA2, SH3BP4, SYNPO2, ELMO2, ITGAX, TF, ADA, GSN, LMOD1, ANKRD44, DNMT1, PDGFRB, ARHGAP25, TNS3, RIGI, AHNAK2, PDLIM7, SERPINB2, CORO1C, APOL3, COL3A1, CEP170, PDLIM4, SAMHD1, SPARC, ARHGEF17, PTGS1, ITGAM, COL4A1, SGCD, MYO1G, FBN1, FTH1, TNC, GIMAP8, ITIH3, HMGB3, PRKCB, WIPF1, GRWD1, GPX7, CALD1, ABCD1, PCNA, TPM3, CORO1A, ATG3, CDH11, NCF4, CLIC2, STMN1, ARFGAP3, ZYX, FKBP11, ITGA11, SERPINB8, SCLY, RCSD1, VAV1, CNPY4, IGF2BP2, SOAT1, PLD3, FLNC, GCA, MMP2

Column: 13045_2022_1291_MOESM16_ESM.xlsx-Table_S4A-Up-regulated_proteins_in_NMIBCs
Genes (627): FAM3D, CTSH, COA3, ZPR1, PGGT1B, ADAM9, COQ7, KLC2, AGMAT, PLEKHA6, AP1M2, RBM7, TSPO, PCDH1, PTGR1, THEM6, KRT80, GRHL1, JAK1, TOM1L1, TACC2, NT5C, ZFP91, TJP2, ABHD11, RILP, ABCD3, NFXL1, AGR2, SYTL1, STX3, PTER, MRTFB, COQ10B, TBCK, ADAM10, PLCD3, CHMP2B, RNASET2, RPL32, UMOD, MT-ND1, IDH1, HOOK2, PLEKHA7, MRPL22, TESC, LSR, NUDT12, ASCC1, CSTF2T, POF1B, DCAF13, ANXA10, TTC19, STAP2, AGPAT5, LAD1, SMYD3, EEF1A2, RING1, NDUFA13, VPS36, SEC61B, BCLAF1, TBX3, LLGL2, GALK2, EPN3, FRY, DHRS13, HMGN1, MMAA, HBB, ECHDC2, HAGH, HECA, RTN4IP1, ACSL5, TMEM245, VSIG2, CHCHD6, IRAG2, SHPK, STAU2, GSTZ1, ACYP2, SLC30A1, EIF4EBP2, TRIM2, SCRIB, PLA2G4F, CDC42EP5, SHROOM1, KRT18, MTCL1, CRTAC1, KAT7, TRAF6, HAPLN1, MAP3K5, ARHGAP12, ADSS1, MST1R, UPK1A, TBC1D8B, CDC50B, ARHGAP32, BCKDHA, MTX3, PLD2, ENSA, RAI1, SLIRP, CYP2J2, MAST4, BICDL2, PNPLA8, PTPN13, MGST1, CHCHD3, SSH3, GSDMB, HARS2, UBXN6, YTHDC1, TIMM10, S100P, SKIC2, MIPEP, RABL3, MAP7, CAMSAP3, PARS2, SPHK2, MRPS26, HBG2, PDCD4, SETMAR, UBR1, PSMB6, PUDP, PDZD11, CARD11, TATDN1, ARRDC1, NAXD, COX4I1, ENY2, SBF2, KCMF1, PTPRU, ECHDC1, PPHLN1, UPK3BL1, CPD, ENGASE, DGAT1, TCF25, DGLUCY, MAP2K4, KIAA1191, EMC8, HID1, MTG1, FZD6, PPP2R2A, WIPF2, COQ6, SMAD3, SMUG1, KLHDC7A, CYC1, ARL6IP1, SPATA20, FCGBP, MRPL18, DAAM1, CLCN3, FDFT1, LDAH, MRPL46, MRPL41, SLC4A1, PGK2, SCCPDH, WFS1, KATNA1, VAMP3, DCAKD, MRPS18C, ESRP2, CA12, SAMD1, MTCH2, ALDH1L1, LHPP, DDX59, PBLD, OCIAD2, RPS29, APOC1, TMT1A, MRPS30, ARHGAP6, POGK, MAGT1, NSUN6, FCHSD1, FPGT, KRT7, YIPF6, CRADD, ZMYM3, PIGG, MINDY1, GCLC, LRATD1, PRXL2A, LARP1, UGT1A10, BLOC1S5, ATP2B1, NDUFA12, ARFGEF3, ARHGEF11, MRPL28, RALGAPA2, CAPN5, MBD1, CYP51A1, CAPNS2, ABLIM1, PCCA, GPX2, PTPRS, LENG9, SULT1E1, POLR3A, PARL, PHKA1, VILL, NAT1, PAN2, RPF2, TMEM63A, NHSL3, USP3, CNOT2, BHMT, ITGB6, NDUFB7, GALNT14, ARHGAP27, CDAN1, PPP2CB, PYM1, KLF5, MEPCE, ZNF598, HDHD2, CCDC25, HSD17B8, MRPL2, TNK1, BCKDHB, SIAE, PDZD8, TMED4, C1orf116, COG3, ABAT, MLST8, IER3IP1, ABHD17C, GATA3, MRPS15, SACK1F, PTK2, RDH13, PPP1R3G, YY1, TRIM27, TRUB1, SDC4, C4orf33, HPS3, ARB2A, GPAT4, CIB1, CRYZL1, OXA1L, HOMER1, NDUFA6, HMGCS1, PLXNB1, PRKCD, CLDN7, ZC2HC1A, MECOM, ICA1, RPL29, PCMTD1, LYPLAL1, TANC2, ARID2, IGFBP2, GHITM, PRR15, CYP4F12, GOLGA7, PBRM1, CLCA4, MEAF6, TST, VMA12, MBOAT7, CYP4F11, SLC14A1, BAZ2A, SIGIRR, HPGD, WAC, REL, CLIC6, MRPL20, ZC3H18, PIK3C2B, C8orf33, PCBD1, SLITRK6, RNF113A, METTL17, MRPS28, COX6C, PMPCA, BLOC1S2, TMEM68, DBT, CA1, INAVA, WDR13, VTI1B, GPRC5C, RBM47, RXRA, S100A4, S100A6, EPB41L1, WDR59, GDE1, IRAK4, TRABD, ATXN3, ABRAXAS2, NDUFV3, VGLL4, ENTPD5, AMT, ECHS1, ENTPD3, FGGY, NDUFB4, ATP7A, SYNGR2, TMCO4, ARAP3, ADIRF, RUNDC1, JMJD7, HECTD4, ANK1, SPINK1, APAF1, UQCC1, APOL2, PPFIBP2, FDX1, PTPRF, ABCC3, JAGN1, DGKA, NDUFS6, SLC2A1, TUSC3, TBC1D8, HMG20A, E2F4, KIF1C, LY6D, UQCRFS1, BLOC1S4, PADI3, PLEKHA5, TRIM4, DCTN5, NECTIN4, MACROH2A2, SYTL2, CD63, TSPAN15, FHIT, GDA, TMPPE, CTSE, TACSTD2, UQCRB, AVL9, TXNDC17, RPL37, CYB5R1, TKFC, SPTA1, PHF5A, DIP2A, NHLRC3, FARP2, DDB2, GNG5, ZNF385A, UPK3A, PLEKHA1, TMED3, CLTB, SLC9A1, D2HGDH, DNM2, DHRS7B, IVL, KRT85, TRAPPC6B, ST3GAL4, PIGK, FAM120B, DECR1, METTL26, GPD1L, ZMYND8, SH2D3A, NDUFB11, TMEM94, KRT8, FAM234A, SRI, RMND1, EPB42, TM7SF2, NDUFS4, PNKD, ARGLU1, INIP, MICU1, RAPH1, AKR1C3, PICK1, INTS11, PPIP5K2, SGSM3, SHROOM2, FAM162A, SGPL1, PCBD2, EFCAB14, SLC35E1, MRPS12, UBR3, EXOC6, DUS2, SF3B5, ACSM3, ELOA, MIOS, DNMBP, KYAT3, NDUFA7, DEPTOR, ANK3, DLG3, SPINT1, ZC3H14, SEMA4B, CASZ1, CYTH2, SDCBP2, UGT1A1, NR2F6, COMMD6, ZDHHC13, SEPSECS, MRPS31, CACUL1, ACY1, GMPR2, CRYL1, HMGCS2, DEGS2, EARS2, TOP2B, MRPL55, SLC30A9, MPP7, AGPAT3, ARID1B, REEP5, OXR1, HSDL2, WARS2, LSM6, LIMCH1, STON2, KDM5C, OMA1, KDF1, QTRT2, FCSK, BLTP2, ERBB3, LRATD2, POLR2I, ETFDH, KIF13B, BRAF, HIP1R, NSUN4, CWC15, NBEAL1, CIAO3, COX15, EFNB1, RBMXL1, TBC1D17, TAOK2, SOS1, FABP6, ST3GAL1, GHDC, MYO6, HSD17B11, CD46, TMC6, SPTB, TMEM192, NOTCH3, HEXIM1, RALGAPB, TNFAIP2, UPK1B, GOT2, HSPA1L, NKIRAS2, SCO1, SNCG, ACOT11, COBLL1, KRT19, MBLAC2, ANO6, THG1L, FAM3B, RBM33, APTX, MRPS9, CXADR, TLE5, MAOA, ABHD17B, PTK6, PCCB, TRAPPC12, ALOX5, NDUFB5, HSD17B2, CYP4B1, ATG2B, UPK2, PEX19, CAPS, TRAFD1, DCAF5, DDR1, MGAT1, MARK2, LYPLA1, UGT1A6, DHRS3, ARAF, TMC4, CPT2, HNMT, RMND5A, FRMD8, TMPRSS4, MRPS24, TC2N, WDR37, MLPH, UQCRH, OXSM, GGT6, SH2D4A, CYP4F22, KXD1, CASK, ANKS1A, MT-CYB, SULT2A1, MISP, CSTB, ELMO3, DNAJA4, NOP10, NOL8, CYB5A, TJP3, MRPL24, TSC2, FBP1, FRK, STARD10, MMRN2, SHOC2, PLEKHH3, SNX33, STX18, MRPL14, MAN1A2, ANKRD50

Column: 13045_2022_1291_MOESM16_ESM.xlsx-Table_S4B-Up-regulated_proteins_in_chromosome_5p_gain
Genes (339): RFC1, FERMT3, ACSL3, COXFA4L3, SENP3, RBP1, RAB32, DYNC1LI1, NIFK, DSC2, ELANE, FKBP15, PCOLCE, SAMD9, SERPINB9, POLE4, CD38, IRF3, G6PD, CAMK1, ARFGAP3, LAMA3, ARHGAP25, TRIM22, NNMT, ACSL4, LCN2, ACSS1, COCH, RAB43, STXBP1, TBC1D13, PAPSS2, SLC12A7, CD74, MAN1A1, HLA-DPB1, TACC3, POLD4, NIPBL, PPM1G, BTF3, DPYD, SPECC1, SORBS3, LIMK2, TBC1D15, GALNT3, GOLGA5, FAM3C, C5, TK1, STMN1, CEACAM6, SAMHD1, PRCP, PPP1R11, VPS50, SLC25A40, APCS, UCHL1, CD14, RRM1, AGT, IGF2BP3, PAPSS1, KLC3, TRIP13, SPTLC1, RGS10, SMC2, HLA-DRA, MTMR12, UBE2J1, LMAN2L, MCM2, FKBP10, CTSL, CLPTM1L, PTDSS1, CYP27A1, WHR1, CYTH1, DAXX, HLA-A, IFI35, KIFAP3, PIP, POGLUT3, HTRA1, ACACA, HSPA13, EIF2B3, MCM7, ACP5, CDKN2A, CDKAL1, HLA-DRB1, IFI30, COPZ1, KIF1B, FMNL1, MCM4, NUDCD3, MYO5A, GLIPR2, SIPA1L1, LMAN1, HYOU1, S100A10, NME7, FDPS, SOD3, ACOT9, FES, DTX3L, TRMT6, MX1, DCK, PRKCI, CRTAP, PRTN3, RIGI, PPP1R18, GOLPH3, PLEKHF1, SVIL, CUTC, FTL, MMP11, ITGAM, GFPT1, LIG3, MACF1, GIMAP1, MZB1, MCM5, GID8, LYZ, C6, SUB1, ARMCX3, GLUL, ARFRP1, IMPA2, UGP2, GOLT1B, FKBP8, ARRB2, GLRX5, PECAM1, FOXRED1, SDF2L1, FKBP9, IFIT3, ASNS, CTSZ, PLEK, PLOD1, MOSPD2, RICTOR, NNT, TRAF2, FNDC3B, UPP1, CD163, ABCF2, IDI1, IKBIP, TXNDC9, HLA-DRB4, ANXA1, SHTN1, ARHGAP45, HSPA5, NADK2, LIPA, RUNX1, THEMIS2, SEC24A, NUCB2, NAAA, CTSS, FMNL2, DSP, PDLIM4, MYO1F, DEF6, TAP2, DOK3, SMC4, RAD9A, DHTKD1, GLB1, TUBB8, SNTB1, BRIX1, RIPK2, CERS2, MMP9, IL18, GGH, SCRN1, HBS1L, VTN, SPCS2, MPP1, ATP6AP2, NXN, LASP1, HAUS5, DNAJC3, TAP1, SYNE2, MAN2B1, CHORDC1, MCMBP, SH3BP4, PDIA4, VCPIP1, ACSS2, IFIH1, PLCG2, CNPY4, SMC3, SNX30, SMG6, STK26, PYCR1, PADI2, IGF2BP2, ACP2, HLA-E, TDRD7, CHST14, IFIT2, M6PR, CLASP1, PTPRC, ISG20, FUT8, CASP4, TEX10, MED27, DIAPH1, OAS2, ITPRID2, CD55, HLA-B, NAGA, SMPDL3B, XRCC1, NUP62, GNB4, BAG2, RASAL3, RTKN, FASTKD4, ANKRD17, STX17, OXCT1, CD109, NUDT1, B4GALT1, OASL, MSH2, APOBEC3B, PSMB9, RABAC1, CRLF3, MYO1G, DNAJC1, EEF1B2, ACAP2, REXO4, MTHFD2, VAV1, CCS, ERC1, IL4I1, NSUN2, DNAJB4, ATG3, ISG15, TRIO, KPNA2, DNMT1, GIMAP4, ATAD2, RAP1GDS1, NMI, KIF4A, TP53, SLC27A3, PDIA6, SPAG1, SQOR, FKBP11, TRIM47, WAS, HPCAL1, MANF, MYO9B, COL7A1, CTSC, ZNF622, NUDT5, ANXA3, DOCK2, FKBP5, EMILIN2, RBPJ, NCF2, RENBP, LMO7, GCDH, COMMD9, NELFB, ITGAX, NAMPT, PRKAR2B, BCAS1, ITGB5, CLIC2, FAM50A, DNAJB6, CLIP2, TARS1, MCM3, NCEH1, ICAM1, UBAP2, SNIP1, SERPINB2, MNDA, MKI67, CALU, POLE3, WIPF1

Column: 13045_2022_1291_MOESM16_ESM.xlsx-Table_S4C-Unnamed_0
Genes (9): CLPTM1L, NSUN2, GOLPH3, TRIP13, TRIO, DROSHA, SDHA, MTMR12, SLC12A7

Column: 13045_2022_1291_MOESM18_ESM.xlsx-Table_S6E-Protein_data
Caption: of 116 tumors, which had been used in proteomic consensus clustering (Methods; Additional file **18**)  Additional file 18. Table S6: Differentially expressed among immune clusters. Related to Figure 6, Additional file 6: Fig. S6. A. Data analysis by xCell. B. Information of Immune cluster. C. Data analysis by estimate. D. Peaks correlated with immune score. E. Expression of immune checkpoint. F. Pathways upregulated in each immune cluster. G. Targets of NFKB1. H. Information of patients received PD-1 immunotherapy. I. TRAF2 identified in patients
Genes (12): CD4, GBP5, GBP1, SAMD9L, GBP4, CD40, CD274, IDO1, CTLA4, GBP2, WARS1, CD8A

Column: 13045_2022_1291_MOESM17_ESM.xlsx-Table_S5B-Unnamed_0
Caption: U-III (n = 56) with distinct molecular and clinical features (Fig. 5A–C; Additional file **17**)  Additional file 17. Table S5: Multi-omics characteristics of proteomic subtypes in 116 UC samples. Related to Figure 5, Additional file 5: Fig. S5. A. Information of immune clusters. B. Genes upregulated in each proteomic subtype. C. Lists of upregulated proteins in one of the three proteomic subtypes. D. Contributions of 30 COSMIC signatures in 113 UC patients. E. Genes of each Signatures used in this figure. F. Survival analysis of selected factors
Genes (295): SLC9A1, STON2, NDUFA7, MTG1, TJP3, RNASET2, COA3, FRK, TMC4, HSD17B11, WDR37, CSTB, SLC14A1, TNFAIP2, DGKZ, CYP2J2, SETMAR, ECHDC2, ELF2, PLCD3, GGT6, SBF2, COX15, TXNDC17, MSRA, STK38L, ACSF2, FZD6, SNF8, FGD5, HSD17B8, CA9, ATG2B, S100P, TSPO, SUDS3, MANSC1, DNM2, LDHB, KYAT3, PPM1H, ACOT11, SSH3, YY1, ETFDH, PCCB, SERPINF2, CLCN3, PGGT1B, RAP2A, PRR15, CTSE, METTL17, NDUFB7, SAP130, VSIG2, CAPNS2, GAREM1, HBD, DUOX1, RUFY2, LYPLA1, AGMAT, PCCA, PAK1, MAST4, MMAA, ARHGAP32, GDPD1, TMEM192, FASTKD5, DNMBP, DDR1, PTPRM, WDR13, GATB, ITGB6, RAI1, SPATA20, ZFP91, RPS6KA5, SLC30A1, GNG5, CDC50B, SNX7, PHF5A, NSUN4, PTPRS, THEM6, NDUFA13, KIAA1191, COQ6, ANKRD50, HBB, VILL, BDH2, YPEL5, MTCL1, SEC61A1, HBG2, SPTB, COQ5, MEN1, STEAP3, CHMP1B, PLEKHA7, CCDC127, SPTA1, NOTCH3, AMT, METTL26, SLITRK6, ANK1, ST3GAL1, HMGN1, DHRS3, CIAO3, TMPRSS4, LARP1, DEGS2, CA12, POLA1, EI24, AKR1C3, CHMP1A, GPX2, PTPN3, TMPPE, NUDT12, CHMP2B, ABCB6, ZC3H18, BLTP2, APOC1, GTPBP3, ANXA10, DMAC2L, CRTAC1, MT-ND4, MTX3, SYNGR2, S100A6, MST1R, TAOK1, TESC, TMEM245, EXOC6, KDF1, DPP4, COQ7, GPRC5C, LY6D, INAVA, NDUFB5, FAM3B, ITGA3, DAAM1, CD63, HGS, TMEM63A, POLG, CDK18, EIF3F, LSR, SMUG1, NDUFS4, OPA3, CCDC9B, SEMA4B, RPL37, CCDC25, ACO2, KRT85, SUGP1, EFNB1, LAD1, CLDN7, CLN6, FABP6, TMT1A, APAF1, NHLRC3, ABHD17B, PPP1R2, SCO1, ME3, COX6C, PKP4, NDUFB4, CA1, E2F4, RAB24, TMEM223, SCO2, C4orf33, PGK2, DAP, ADAM9, MRPL18, PLA2G4F, CLTB, CEACAM8, PPP1R3G, HPGD, RRAS2, FBP1, PPP2CB, KRT19, GDE1, ARHGEF18, CYB5R1, TMEM258, PPP2R2A, TMC6, MIOS, CHCHD6, BLOC1S5, GMPR2, LSM6, CRYZL1, SLC30A9, ABCC4, CYP4F11, CLK3, XPNPEP3, VAMP3, LENG9, GDA, ABAT, PLD2, FDX1, CHDH, FRY, UMOD, SDCBP2, CD5L, MRPL46, HECA, NECTIN1, SH3YL1, UGT1A6, ALOX5, DNTTIP1, AFG2B, ALDH4A1, FHIT, SNCA, GATC, HAPLN1, CARD6, PTPRU, EPN3, ARG1, SMYD3, DNAJC5, NT5C, OXA1L, PTER, ARID1B, PRXL2A, CWC15, TBCK, CYP4F22, ALDH1L1, IRAG2, MRPS26, ZC2HC1A, RBPMS, FAM169A, TIMM10, SNX14, MBOAT7, SMAD3, CD46, INTS11, HDHD2, MAP4K3, SLC2A1, DHRS13, VGLL4, PVALB, SCCPDH, HSD17B2, NYNRIN, PTGR3, TRAPPC6B, ERBB3, MRM3, IGFBP2, FCHSD1, PIK3C2B, SHROOM1, DGLUCY, PC, STARD10

Column: 13045_2022_1291_MOESM17_ESM.xlsx-Table_S5B-Unnamed_7
Genes (1159): BAZ2A, CIRBP, CEACAM6, INTS9, DDX1, FADS2, TBCE, WDR74, HMBS, ESF1, PLEKHA1, REEP6, EIF4G3, DPH5, HDAC2, HMCES, PCBP1, TSR1, UTP15, LTV1, SETDB1, SPTLC1, DDX27, TGS1, NDC1, RIOX2, PEBP1, THUMPD3, SRSF3, NSMCE1, HECTD4, DDX21, PUM3, KEAP1, HLCS, ERCC6L, GTF2E1, UXT, MPHOSPH10, CNBP, BAP1, EIF2B4, RANBP9, DLD, MAL2, UBE4B, DCAF5, NUP188, UCK2, RPS28, SRSF1, LYAR, EZH2, HMGXB4, GOLPH3L, WDR7, DHTKD1, PHF14, RCC2, NDUFAF4, NSD2, SAMD4B, RIF1, SYMPK, HNRNPH2, TSPYL1, GGT7, ACBD6, TCN1, RIDA, LRPAP1, PFDN4, SERBP1, HNRNPA0, SF3B4, RPL31, CWC22, HCFC1, PHGDH, WDR75, KIF3A, ZC3H13, TOR2A, EMG1, TMA16, PCIF1, CPNE3, ANPEP, DDX5, ASH2L, SUPT6H, STMN1, GNL2, BTF3L4, KIF4A, PRIM2, EIF3J, RFC1, LIG1, PRKCI, CENPF, MARCKSL1, POGZ, ABHD10, UTP3, AKAP8L, MTMR14, PPP1R10, AATF, PPP4R3B, BRD8, DDAH2, ATP2C1, NOL10, INTS4, SIN3A, MCMBP, SMARCC1, SNRNP70, OPLAH, KIF5C, GTPBP4, ITM2C, CFAP298, INTS5, MDN1, INTS13, CLIC3, MYEF2, ARHGAP5, ESS2, SLC4A2, RPS5, UBQLN1, GPAT4, LSM5, RRP1B, RPL14, HLTF, NAA40, PTPMT1, SLC25A22, SUPT5H, PQBP1, UTP4, IGHMBP2, RPA1, GTPBP10, RBM39, TDRKH, RPL23, EP400, MRPL9, IREB2, TNPO3, FUS, RANBP1, U2AF2, COG3, RACGAP1, TRPT1, SMU1, UNC45A, BIRC6, KLHL22, RBM12, WAPL, HNRNPH3, SLC4A1AP, GNL3, NSMCE4A, CGN, TXN2, ELP1, NUP205, SF3B2, ANAPC1, PHF10, HSPA4, MDK, INCENP, CHAF1A, NOP9, XXYLT1, AGFG2, ZMYM2, TIMM17B, RBBP5, CBS, SELENOH, ZCCHC8, NDUFAF7, ATG2A, MCM2, PSME4, KPNA4, SNRPG, EHMT1, LYRM4, RADX, MED27, ZNF217, GLYR1, ECH1, HAUS6, GTF3C3, RPS12, COQ8B, ILF2, ATAD2B, UBL7, NANS, NAP1L1, NOP2, PEX3, NUDT1, PRPF4, CBX8, IPO7, MEX3D, MEX3A, ATP11C, SPG7, PAICS, PAK1IP1, MAN1A2, EED, PRUNE1, PAK4, TK1, DAZAP1, PRKACA, SCFD1, RFC5, VDAC3, DGCR8, NUSAP1, HSCB, HAUS5, MAN2A2, GLMN, ATR, IRF2BPL, MAGED1, DDX19B, GINS4, NOL11, ASF1B, MED14, USP39, DDX49, SENP3, MAT2A, MCM4, KDM5C, PARP1, TIMM50, OSBPL8, USP28, NSDHL, DBN1, GIGYF1, PRPF31, CCDC124, HSPA9, ADNP, ZNF687, MARS2, CHTF18, SENP1, ASAP2, RAD21, PCF11, UBR7, TACC2, PSMD6, SAP30BP, RTF1, CPSF6, SCLY, RPS6KB2, BEND3, KDM1A, SYNCRIP, KMT2A, THADA, MAGED2, HSD17B7, MRPL10, SZRD1, NOP53, HNRNPU, MSH3, NCAPD2, BPTF, GRWD1, SMCHD1, WDR33, FREM2, LMTK2, CLK2, BUB1B, HIRIP3, NT5DC1, ANP32E, XPO1, DDX20, GTF2I, POLD1, ANP32A, ACP5, RTF2, CIT, OSBP, SSNA1, APTX, TBC1D23, CHEK2, CCDC88C, FANCD2, FASN, GMEB1, RPN2, MED24, NCAPG2, CLASP2, RNPS1, CAMK1, DNAAF10, KIF20A, POLD2, ASF1A, OSBPL1A, TRIM28, BCCIP, NCOA5, SIPA1L3, U2AF1, TMPO, KHDRBS1, GPATCH8, TP53BP1, LENG8, SULT2A1, HEATR1, GPT2, DDHD2, FLAD1, ELF3, ACIN1, POR, RARS2, ZNF148, LMNB1, DHX8, DCP1B, ANAPC5, DDX50, CCNB1, EEF1E1, SLC25A5, GGCT, TMEM97, BRAP, CROCC, LRATD1, RPRD2, SRSF11, HNRNPF, RAVER1, NONO, DNAJB6, MCM3, SPICE1, SPAST, ACACA, RBFOX2, LGALS4, POMGNT2, THOP1, ZMYM3, UBE2C, TAF4, UNC119B, MCM6, DDX28, NR2C2AP, EIF2AK3, FHIP2B, POLR2A, HAT1, NRF1, NCAPD3, MRPS24, USP6NL, GSK3A, C1QBP, ERAL1, GDI2, PRIM1, TCEA1, AKT1S1, RCOR1, MRPL44, RAMAC, ATXN7L3B, POLR2C, GPN1, CEP43, RAPH1, KRR1, ANXA4, ATRX, PDZD8, RANBP3, UPK2, DDX39A, NEDD4L, HACL1, PUS3, PRRC2A, BABAM1, HNRNPH1, EHMT2, DDX10, UBE2G2, TIA1, RPL7L1, NAA20, PSME3, USP7, DNM1L, FXR2, ANKZF1, PPIG, POLRMT, RGS10, DARS2, PHKA1, TRMT1L, NXF1, ECSIT, ARID1A, SCRN3, CHMP4C, MED22, NUDT16L1, RPL12, HMGCL, CDC34, MDH1, UBE3B, TRAP1, WDR11, CCDC137, DHFR, TSEN54, CHEK1, HNRNPA2B1, GNL3L, EIF5B, NAA30, IPO9, LRRC41, G3BP1, TSLIG3B, ACTR5, KDM2B, AKR1B1, PTMA, FANCI, DNPH1, CAMSAP1, NFATC2IP, MED4, ARMC10, PPIL2, DDX6, TADA3, LRRC1, AKAP1, STRN4, DECR2, RFX1, DDX47, GSTCD, SIRT2, MPP7, PM20D2, PIN1, CENPC, CNNM4, HEATR5B, SARS2, HMGB1, BTAF1, HNRNPL, RBBP4, TIAL1, THOC1, SRPK1, EPHB4, ECPAS, SFPQ, MLH1, SSRP1, USP3, MTA3, NSA2, PDCD2L, UBQLN4, DNAJC10, TIMM44, AQR, MED25, DHX57, POLR1F, TBC1D20, TAF6L, CAD, MGST3, SYNRG, C2CD2, KDM1B, ALG6, DNMT3A, ANAPC4, INA, KIF11, ATM, ERCC2, GDPD3, POLR1G, DNAJA4, SRSF7, MTIF2, TERF2IP, IGSF3, IPO5, GDAP1, POLDIP2, POLR3D, ZNF706, SRP14, ARVCF, LONP1, SNX8, HSPBP1, IWS1, PFDN5, CXXC1, KRI1, NCAPH, TELO2, MTREX, ACSS1, RCN2, TTK, SIN3B, PDXDC1, IGSF8, GTF3C4, SLC39A11, NUP153, DDX17, SPC24, PARG, MKI67, HBS1L, RPS7, CYTH2, MRPS18B, UPF3B, PRAF2, VRK2, PEX5, USP34, ERCC3, PLCG1, RPL7A, RAF1, RBM15B, TSEN34, VDAC1, PSMC3, MGA, NSD3, AKAP9, FOXRED1, TMEM109, CCDC97, SPINT2, SCAF1, SCYL3, PWP1, SKIC8, SUPV3L1, ZNF800, KIF21A, GSPT1, ADGRG6, TNRC6B, STRN3, HSPA14, TAF15, POLD3, WDR36, SART3, PAFAH1B3, ABCF3, DDX55, SORD, GABPA, SRCAP, CSDE1, MAP3K4, RABGEF1, MCM5, DAB2, XPR1, TERF2, SRRT, ZMYND11, NHSL1, CEP55, DNAJA1, ORC5, BZW2, POU2F1, WIZ, ORC3, YTHDC2, CHLSN, UBAC2, COA7, URB2, MTA1, POLR1B, FIP1L1, SCAF4, NELFB, SACK1D, TOR3A, FNBP4, TIMCC, UPF1, C1orf35, CBX1, NOC4L, ADIRF, SMARCAD1, TMLHE, METTL13, SLIRP, PSMA6, ABCF2, UBQLN2, NSMCE3, RPUSD2, MRPS25, VPS37A, SFXN4, SUN1, GMFB, HNRNPUL2, STRAP, CBX3, C19orf25, MVD, MED12, MADD, PDE5A, GGA1, RPAP3, KDM5B, MVB12A, HINT1, KANK1, ENDOG, POLR1C, KHSRP, RBBP8NL, YARS2, CIP2A, HNRNPM, PRP4K, TUT1, ASNS, CANT1, HEATR3, SNRPE, DUSP11, LETM1, MORF4L1, CRTC2, RAPGEF6, MRPL15, CCNK, ESRP1, HNRNPK, UBA1, PSIP1, GPD1L, SMG6, TRIM24, GTF3C2, ARL6IP4, TARBP2, RBBP7, SYNPO, PHF6, PPIH, HNRNPR, NKTR, XRCC1, NARS1, RPRD1A, APEX1, ZKSCAN1, ZNF638, RBM45, RBM26, MFN1, GTF3C1, OAT, GRHL2, ELP5, SF1, DHX36, HNRNPA1, SMG8, TRMT2A, MTFMT, SLC39A14, NCOR1, SATB1, ZMYM4, XPO5, INTS14, RPP25L, TPX2, UBTF, SPINDOC, QRICH1, BLMH, RNF2, WDHD1, ELP6, ASRGL1, ERP29, PRRC2C, CASP2, TCF20, SFSWAP, SMG7, GALNT12, IRGQ, STX17, MATR3, MTIF3, PEPD, SETD1A, POLA2, MDH2, ACADSB, C12orf57, MRPL45, UBE2G1, STRBP, SMARCD1, MLEC, BUD23, TMEM259, HINT2, TSPAN6, RRN3, SEPHS2, EYA3, SMC5, CNOT9, GEMIN4, MVK, FDFT1, KPNA2, GLCCI1, DDX59, PSMB2, TTC39A, EXOSC2, RAP1GAP, API5, PTCD3, ARHGAP35, NMNAT3, PYCR1, RBM27, SF3B6, CDCA8, MLLT1, UBAP2, PREP, DOHH, MORC2, PPID, PHC3, HELZ, NCKIPSD, WDR48, LIG3, RBM5, DIP2A, SYF2, DIPK2A, HM13, ILF3, AMACR, ADI1, PTBP1, CALCOCO2, MRPL12, ALKBH4, FPGT, SYNE2, MAN1B1, WDR46, PPIE, CAPRIN1, NUP42, CAPN5, PEF1, TOP2A, HNRNPAB, UNG, INTS15, VPS37C, SUPT16H, SMNDC1, CIZ1, LPCAT4, PRPSAP2, TDP2, SART1, GPKOW, WRAP53, CACTIN, NOL6, MSI1, CDAN1, IMP3, ULK3, VPS41, LZIC, BABAM2, GINS2, NPM1, LPCAT1, RASA1, TXNL4A, KIF23, IRF5, USP48, DIMT1, CHCHD5, NGDN, CUL2, MEST, MAPK8, NCAPG, PRPSAP1, EPM2AIP1, CNOT3, IMPDH2, C2CD5, SNRPD3, SSB, B3GNT3, MCRIP1, NUB1, ZNF574, KMT2B, PSMD12, POP7, RSL1D1, FASTKD4, TRA2B, PWP2, AKT2, TNPO1, PBK, FEN1, TMEM168, ANAPC7, DNAJC2, PBRM1, TUFM, CYP51A1, SIRT1, MRPL16, UNC13B, ZFYVE19, PHB2, DCTPP1, C12orf43, FBXO7, PRDX3, NUCLEOLIN, HPRT1, FOXK1, PPCDC, MSH2, TOP2B, PIR, POLB, SNW1, RNF214, PHIP, ANKRD52, HNRNPC, SUGP2, TOMM22, REPIN1, FTSJ3, SPNS1, DHCR7, PSMD11, CMSS1, OMA1, TOX4, FBXO21, POLR2I, GRHL3, GFM2, PHYH, KIF2C, CHD4, TMED3, CCNT1, GUF1, RPA2, MTFP1, BUD31, PAXBP1, SF3B1, PRPF18, GATAD2B, CFAP36, RRM2, EDC3, EDRF1, RTRAF, BRD1, PAPOLA, ZNF512, SF3B3, HNRNPLL, KDM3B, LSM12, ANO10, VRK3, NUDT5, ARHGEF16, SCIN, AKAP8, ZNF318, MCM3AP, ATP6V0A2, PRPF40B, ORC4, INPP4A, RPL38, CDK12, TIMM13, WDR3, SOD1, MYBBP1A, THAP11, REXO4, ABRACL, PALS1, FKBP4, UBR5, ISG20L2, CNOT10, DBI, CPSF2, CCDC134, TARDBP, UBXN7, BRAT1, PES1, ITM2B, WDR43, YJU2, NUP210, MTCL2, ENO2, HSPD1, MED1, HTATSF1, EFCAB14, VBP1, HNRNPDL, ZNF830, CTR9, FAM3D, RSBN1, RPRD1B, UQCRQ, GNL1, CACUL1, WDR54, HSD17B4, RPLP2, CBX5, DNTTIP2, RBM42, ARHGEF7, PBLD, RFX5, RBM19, CLPX, LPCAT3, RFC4, MED17, SAE1, UTP18, DUS2, DPF2, KIFC1, ZC3H4, CDKAL1, HSD17B10, BOD1L1, DHX30, MED16, TAF5, EDC4, CUL5, ADSS2, STAM, MTHFD1L, CASZ1, RPS13, AIFM1, AK2, RPA3, HNRNPA3, WBP11, WDR12, CIAO2A, SNRPD2, BRD2, NDRG2, RAE1, ZNF326, TRRAP, SPATS2, KNOP1, TRNT1, SYAP1, CASKIN2, POGK, AAR2, FASTKD1, TASOR2, CTPS2, DDX51, CKAP5, AURKB, RAB10, DHX9, CD2BP2, ACOX1, PMS2, KNTC1, PDRG1, PUS7, GRIPAP1, ANKRD28, SKP1, DDX52, HDGF, MRPL40, CDC42, NDUFAB1, CRBN, PRDX6, NAA38, DDX23, SNX29, NELFA, PCBP2, NOSIP, HNRNPUL1, NOP16, IFT56, NSUN5, SMC6, KHDRBS3, RASAL2, PLEKHF1, MBD3, CHAMP1, ALYREF, YTHDF2, RUVBL1, RNF25, ARMC8, LSM14B, NDC80, PDCD2, RBM17, SSBP1, DDX39B, POLE4, RPP38, SNRNP200, MCM7, THOC2, IFT74, SLC5A6, FIS1, RPLP0, PREPL, DDX3X, WEE1, MRPL37, NIP7, PRPF19, THOC6, TRA2A, SCAF11, SLC25A4, TRMT1, SF3A1, EDF1, CCDC12, LRWD1, TSN, PHC2, GTF3C5, KIF22, ELF1, RBM15, CWF19L1, SMARCC2, KDM2A, L2HGDH, PPIP5K2, MSH6, PLK1, SHMT1, UPK1A, BAZ1B, NCS1, UHRF1, ARMC1, PSMB3, MASTL
